Paper: PMC11050515
Gene lists read by software from the paper's tables and supplementary files (Rummagene). Names were converted to human gene symbols, whatever the organism studied; row order is not kept.

Column: ijms-25-04415.nxml-Table_2-Codon
Genes (17): GCG, UGT8, SERPINA1, PCYT1A, GGCT, GCA, GUCY2C, GAA, QPCT, CGA, GLS, TGM2, TSHZ1, GLYAT, AGA, ATM, CAT
